Paper: PMC4590705
Source: Rummagene, which extracts columns of genes from supplementary tables. Genes are given as human symbols even where the study used another organism, and not in the table's order.

Column: 13062_2015_86_MOESM1_ESM.xlsx-Gene_A_-_Gene_B_UP-SL_interactions_predicted_with_genes_A_deleted_downregulated_and_genes_B_amplified_upregulated
Genes (37): KCNG3, ADRA1A, ACP3, EVX2, PLA1A, EPHA5, ZNF615, SLC30A4, GOLM1, NPBWR1, ATM, PDLIM5, P2RY1, FRMPD4, SH3RF1, HECW1, NOS1, POTEH, SLC10A7, GRIN3A, DMXL1, GDF7, SP8, RORB, B3GNT6, SLC45A3, SALL3, STARD3NL, OR51T1, ZNF614, MYOCD, EVX1, AMD1, F5, SLC38A11, TG, CLVS2

Column: 13062_2015_86_MOESM1_ESM.xlsx-Gene_A_-_Gene_B_UP-Unnamed_1
Genes (304): DPYS, CYP11B2, COMMD5, RUBCN, TTC14, PTCH2, PEX5L, IGF2BP2, SCN1B, ADGRB1, PRODH2, CHRD, CEBPG, SLC27A1, FXYD1, BIRC7, DNAJB6, STK3, CCN4, CDH26, TMEM209, KRABD3, KANK2, YEATS4, PIGZ, GPR87, P2RY1, WDR86, RASA2, GRK7, DAP3, GEM, CA1, CAPRIN2, NDRG1, TM4SF19, ZFP82, RGS19, TRIM24, RNF139, NFIX, NMNAT3, ZNF625, AQP11, PGPEP1, H1-3, CYP11B1, IQCC, ODF1, TM4SF18, OPLAH, EMC2, KCTD14, CLSTN2, PTK2, RFC4, CA3, SLC37A3, COLEC10, MYC, PIK3CA, ARC, TSNARE1, CLIP3, CFAP418, PRPF6, MECP2, DHX36, DNAH5, TMEM74, KRAS, NEU3, AGO2, MYNN, THPO, KNG1, BRCA1, RIDA, KIFC2, CCNL1, SCHIP1, COPB2, MNX1, IGSF10, BST2, LIPH, ZNF792, NCBP2, PLAAT1, PLD1, EFNA3, FATE1, KHDC4, RMDN1, TP63, TRIM46, RAI14, PABPC1, SERPINI1, ETV2, ECE2, ZNF775, GDNF, S100A14, SMC4, GIMAP1, H3-5, ATR, ZNF69, ELL, TBC1D31, AZIN1, COL9A3, ASXL1, DNAJB1, SLC7A13, RPL18A, ZNF517, VPS28, ZNF491, FAM131B, CUL1, UBA2, GIMAP6, WDR83, EIF2B5, INTS4, NPHS1, PTPRN2, KLHL24, HSPB6, FFAR2, TMEM67, B3GNT5, ST6GAL1, NRROS, FBXL7, MBNL1, PAAF1, GPR160, GFUS, P2RY13, SPAG1, GPR171, SRMS, NCOA5, DCUN1D1, ATP11B, CALR, DMKN, DECR1, ZC3HAV1, GK5, CTAG2, BRD9, ARHGEF2, SEMA5A, PYCR3, CMTR1, PTX3, CDK5, EPPK1, LRP12, PIK3CB, GNAS, EPHB3, RELT, PEX2, VIRMA, PDCD10, SPATA16, ACTL6A, ZNF442, MISO1, STMN2, GATAD2B, FETUB, PPM1L, MFN1, GMPS, NIPAL2, SAMD7, OPA1, WDR37, TRPV6, BCL6, ACOT11, MMP16, PPP1R3D, SS18L1, TRA2B, ADIPOQ, EMSY, SCRT1, ECT2, SDC2, FAM187B, HTR3C, SQLE, SLC39A4, SLC30A8, RECQL, RHPN2, CASP2, CSMD3, ZMAT3, GNB4, ARFGAP1, STMN3, CTHRC1, EHHADH, LY6K, TRIB1, PDP1, ITPR2, EXOSC4, PTN, E2F5, TAF2, FZD6, KHDRBS3, ZNF20, COPE, ATP1B3, OTUD6B, PRKAG2, SHC1, CKS1B, AGTR1, CLK2, DDX49, SLC6A18, CTSZ, SERPINH1, MYT1, SOX14, KCTD15, PIP, ZSWIM2, SLC17A9, DENND3, DPY19L4, KCTD21, PYGO2, MTSS1, KCNQ3, NCEH1, SMCP, MRPL13, COL20A1, LGI4, GIMAP4, DNAJC19, FGF12, GIMAP8, RBM12B, DSCC1, AVPR2, CLDN11, PLEKHF2, MCCC1, NUP205, IFT56, RTP4, PIGX, SLITRK3, LRATD2, GARRE1, DGKI, PHF20L1, RPL35A, ACER3, ABCB8, RTEL1, RHPN1, RRM2B, GALNT11, LMLN, GIMAP5, UQCRB, DNAJB11, LRRC31, YEATS2, PARP10, CLDN18, FARSA, VPS8, TSPYL5, ENY2, PLVAP, PPP2R3A, PHACTR3, FYTTD1, ZNF44, APOD, GOLIM4, GDPD4, H4C7, ZNF136, THRSP, AKR1C4, AURKA, ASAP1, MRPL47

Column: 13062_2015_86_MOESM1_ESM.xlsx-Gene_A_-_Gene_B_UP-Unnamed_2
Genes (72): TMEM35A, NCOA4, DSG4, SLC8A1, ABHD17B, HERC3, NDST4, EVX2, ZFHX3, ATP11A, SLC7A13, SLC4A4, STON1-GTF2A1L, ATP11B, SERPINB13, TMEM132D, GCC2, ZNF614, AMPD3, PARG, NXPE1, NLGN3, PALS1, CDH9, CNTLN, EPHA5, NR4A3, LRRTM3, UGT1A8, BRCA2, LIG3, ZFP36, DPYS, SERPINB3, PBOV1, NFIL3, CXCR2, GDPD1, TMTC4, GK5, SC5D, RCAN3, MUSK, VPS54, PLA2G4D, PPP1R12A, FRMPD4, RXFP1, PLEKHH1, TLK2, PIKFYVE, RGS13, TMEM263, PCDHGA2, NEXN, OR2D2, KCNH4, ELK4, CSMD3, TAS2R38, PLD5, DRD1, TNFSF15, POTEE, RYR2, MYOCD, AADAT, TIPARP, HOXA13, HTR4, KRT84, SH3RF1

Column: 13062_2015_86_MOESM1_ESM.xlsx-Gene_A_-_Gene_B_UP-Unnamed_3
Genes (260): CEACAM4, TLN1, RDH16, SERPINB11, OPTC, DPYS, DBT, MCFD2, HPD, ZNF511, MYH7B, SLC26A5, P2RX2, SMYD1, B3GALT2, PRKAG3, ARG2, AMT, PTEN, PPP1R12B, PLA2G4D, DSG4, GPR22, RPE65, MYBPH, SLC8A1, EHHADH, XIRP1, DUOXA2, P2RX1, TGM6, AKAP7, MYH2, THOP1, AMACR, TRPC4, SGK1, SERPINB3, NEXN, CCDC27, CDX2, IL13, FAM163A, CALD1, ODAM, MYH8, EPHA5, PHOX2B, GPRC6A, LRTM1, DIP2A, CAV3, TGM3, OR2T10, ASB10, SLC22A3, RSRP1, EVX2, NLRP8, POTEE, LMAN1L, AUH, SLC18A2, OR2H1, PYGM, P2RX6, KRT84, AQP11, CSRP1, CPNE6, NOL4, CLCA4, LRRTM3, CSF3, MYLK, PRIM2, ID1, POTEH, TMPRSS11F, ETS2, DCC, NPAS4, CFTR, ZFHX3, FKBP1B, RRAS, CHRNA2, PHF1, KLK1, GALR1, GJB4, CDC34, SCIN, OR5C1, BMPER, KLK15, GDF7, FLNA, RAMP1, STAC3, SPAG11B, OR51T1, MYOCD, FOXF1, SOHLH2, WNT2B, SVIL, TAOK3, ATP8B4, NT5C1A, NFIL3, GUCY2D, MYL2, PGC, PER1, APOBEC2, GABRG3, GCNT2, MUSK, CD38, NR1H4, MYOM2, SRD5A2, CDH9, CXCR2, ZBTB48, PADI3, HBEGF, RIT2, SLITRK3, ACOT12, DBH, IMPA1, PROK1, CCDC136, ZC3H12A, NRAP, ENPP6, THYN1, ADPRM, DACH2, FRMPD4, KRT72, TSPO, SLC4A4, MON1B, SYT6, PTPRM, FBXO40, ISL1, RNF113B, SLC22A2, NLRP12, DRD1, TBX4, SERPINA4, TGM7, MAD1L1, ISM2, SP8, TMEM132D, NAAA, SDR9C7, RYR2, IL25, SLC7A14, KCNJ15, TPM1, ANKRD1, GABRA1, RCAN3, CACNA1S, KCTD8, AOX1, RLN2, TRDN, FGL1, EFNB2, STON1-GTF2A1L, KCNH4, FOSL1, RNF112, FRRS1L, MAF, PDLIM5, NEFM, CFL2, SPATS1, SFRP5, FABP3, UTS2, DUSP26, RAB9B, ATP6V1G3, LCN6, STATH, DMPK, PLN, ANTXR2, KRT27, FYRD1, PLPP6, SND1, YIPF1, SLC45A3, IZUMO1, HTR3C, SLC39A2, ST18, LMOD1, SMAD9, TRPM4, OR2C3, PNMA1, ASCL3, VPS54, SEMA4G, TSLP, MYL11, SMPDL3A, KANK2, TMEM35A, KLHL1, STAC, KLHL40, PPEF2, TPH1, OR2T5, PPP1R12A, HECW1, RFX4, CAMK2G, BMP3, KRT4, TM9SF3, CCL2, BEND2, CEND1, MCF2, NDST4, LSAMP, KDELR2, CD81, DLK2, ORM2, TMEM192, KCNG4, IL17A, SLC2A5, NPPA, ACTA2, OR2T33, ANAPC5, NLGN3, UGT3A1, MTOR, NR4A3, ADH5, GNE, TIPARP

Column: 13062_2015_86_MOESM1_ESM.xlsx-Gene_A_-_Gene_B_UP-Unnamed_4
Genes (169): ZNF517, MTDH, RHPN1, DSCC1, COL14A1, CCN4, MELTF, TTC14, GML, ST3GAL1, TNK2, ADIPOQ, DNAAF11, GNB4, ZNF623, FAM135B, PHF20L1, TMEM65, TRAPPC9, SLC25A32, NAALADL2, ZFPM2, CSMD3, SEC62, OXR1, ARC, TOP1MT, RECQL4, OSR2, OC90, KCNMB3, TPRG1, ANGPT1, RNF19A, GSDMC, AKAP8, HES1, LRRC31, P3H2, RAB8A, AGO2, CRYGS, SI, ERICH5, RNF168, RRM2B, TPM4, GPR160, TSNARE1, SLC30A8, HTR3D, NLGN1, MASP1, FOXQ1, EIF3H, TP53, PIK3CA, FZD6, FXR1, MAL2, CCDC50, TG, AZIN1, BRD4, SPAG1, ECT2, KLF10, OPLAH, SQLE, EFR3A, NDRG1, RSPO2, PYCR3, GFOD1, SERPINI1, NCALD, ENPP2, YWHAZ, EIF5A2, RNF139, GPT, GP5, CTHRC1, PTP4A3, AARD, LRRC34, PTX3, BCHE, TM4SF19, GRHL2, EPPK1, UTS2B, ZNF7, USP13, OPA1, TRPS1, PIGX, LY6K, ZNF696, TMEM44, ZHX2, ASAP1, ZNF707, VPS13B, DNAJB1, NCEH1, FOXH1, MTSS1, CYP11B1, DCSTAMP, MCCC1, WASHC5, SKIL, MUC4, B3GNT5, SLC2A2, DCAF13, RPL8, TRIB1, BOP1, LRP12, CYP11B2, CHRNA4, COX6C, TP63, TMEM207, RIMS2, RAD21, PLD1, ANKRD46, COLEC10, PTK2, GRINA, KIFC2, TAF2, EXT1, LRATD2, FNDC3B, SLC7A14, ST6GAL1, DPYS, TNFSF10, GOLIM4, MTBP, PLAAT1, CLDN11, RTP1, RESF1, TNIK, AKAP8L, CPSF1, ZFP41, HAS2, FETUB, APOD, TBC1D31, SLA, FBXO32, LRRC15, ATP6V1C1, DENND3, PEX5L, SCRT1, ZHX1, UBR5, MYC, EEF1D, PHC3, ATP11B

Column: 13062_2015_86_MOESM1_ESM.xlsx-Gene_A_-_ATM-Amplified_upregulated_genes_B_identified_as_synthetic_lethal_with_gene_A_deletion_downregulation
Genes (14): MYOCD, STARD3NL, ZNF615, SLC45A3, GRIN3A, EVX1, EPHA5, NOS1, SALL3, EVX2, SP8, ZNF614, GDF7, PDLIM5

Column: 13062_2015_86_MOESM1_ESM.xlsx-Gene_A_-_ATM-Unnamed_4
Genes (16): GRIN3A, STARD3NL, F5, PDLIM5, SLC45A3, EVX2, SLC10A7, SH3RF1, SP8, GDF7, EPHA5, OR51T1, MYOCD, SALL3, ZNF614, EVX1

Column: 13062_2015_86_MOESM1_ESM.xlsx-Gene_A_-_ATM-Unnamed_8
Genes (12): ZNF614, SH3RF1, MYOCD, SLC10A7, HECW1, EVX1, PDLIM5, FRMPD4, SLC45A3, KCNG3, EVX2, EPHA5

Column: 13062_2015_86_MOESM1_ESM.xlsx-Gene_A_-_ATM-Unnamed_12
Genes (13): AMD1, EVX1, SH3RF1, PDLIM5, ZNF615, ACP3, SP8, OR51T1, SLC30A4, B3GNT6, POTEH, EVX2, ZNF614

Column: 13062_2015_86_MOESM1_ESM.xlsx-Gene_A_-_ATM-Unnamed_16
Genes (15): POTEH, EVX2, EVX1, OR51T1, PDLIM5, SP8, ZNF614, F5, GDF7, SALL3, GOLM1, SLC45A3, SH3RF1, AMD1, GRIN3A

Column: 13062_2015_86_MOESM1_ESM.xlsx-Gene_A_-_ATM-Unnamed_20
Genes (15): SH3RF1, EVX1, F5, GDF7, PDLIM5, ADRA1A, GRIN3A, SP8, PLA1A, ZNF614, OR51T1, POTEH, SLC45A3, CLVS2, NPBWR1

Column: 13062_2015_86_MOESM1_ESM.xlsx-Gene_A_-_ATM-Unnamed_24
Genes (16): ADRA1A, GDF7, DMXL1, TG, SLC38A11, EPHA5, OR51T1, SLC45A3, ZNF614, GRIN3A, RORB, PDLIM5, EVX1, SH3RF1, GOLM1, P2RY1

Column: 13062_2015_86_MOESM1_ESM.xlsx-Gene_A_-_BRCA1-Amplified_upregulated_genes_B_identified_as_synthetic_lethal_with_gene_A_deletion_downregulation
Genes (215): PTK2, GNB4, ITPR2, PPP2R3A, PTN, UQCRB, SHC1, PAAF1, PIK3CB, TP63, EHHADH, CSMD3, ODF1, CCN4, LIPH, ADIPOQ, SERPINH1, LY6K, RBM12B, PEX5L, CTSZ, RASA2, WDR83, BST2, CFAP418, GIMAP8, ACOT11, NDRG1, DNAJB6, BCL6, B3GNT5, RRM2B, DAP3, PGPEP1, SLC6A18, KLHL24, ASAP1, GNAS, E2F5, GATAD2B, KRABD3, SQLE, CKS1B, PHACTR3, RFC4, RMDN1, NMNAT3, RHPN2, MTSS1, RUBCN, INTS4, FZD6, DGKI, GPR87, MISO1, TM4SF19, TMEM209, TSNARE1, GOLIM4, PIGZ, MYT1, AURKA, SAMD7, CLK2, FARSA, DDX49, NCOA5, TTC14, SEMA5A, ZMAT3, MYC, LRATD2, CCNL1, AGTR1, NEU3, RPL35A, ZNF775, DPY19L4, PDP1, MFN1, GIMAP6, GRK7, SPAG1, LRRC31, COPB2, RECQL, TRIM46, SDC2, SCHIP1, AVPR2, GK5, DSCC1, VPS8, TM4SF18, UBA2, ASXL1, NCBP2, DPYS, YEATS4, GARRE1, CA1, CASP2, OTUD6B, KCTD21, AGO2, ATR, CUL1, PLEKHF2, ARC, FFAR2, PLD1, DMKN, AKR1C4, TRIM24, LMLN, YEATS2, GPR160, STMN2, CALR, KANK2, TMEM67, PRKAG2, FETUB, EXOSC4, TRIB1, ZNF442, ECE2, ZNF20, RPL18A, ZSWIM2, OPA1, ZNF44, CAPRIN2, ACTL6A, RTEL1, ZNF491, TRPV6, PHF20L1, TSPYL5, STK3, CLDN18, MYNN, PEX2, GMPS, MBNL1, CYP11B2, HTR3C, NPHS1, DCUN1D1, KIFC2, AZIN1, EPPK1, TAF2, PIK3CA, KHDRBS3, SCRT1, GIMAP5, MRPL47, SLC7A13, EPHB3, PABPC1, PARP10, ACER3, MECP2, RAI14, PTPRN2, ATP11B, IQCC, RHPN1, RNF139, EMSY, SLC17A9, VPS28, MNX1, GEM, IFT56, NUP205, ZNF792, FATE1, COLEC10, WDR37, ENY2, SMCP, MCCC1, DHX36, NRROS, ST6GAL1, EIF2B5, GFUS, SPATA16, ZNF69, CLIP3, FAM131B, ATP1B3, KNG1, PRODH2, LGI4, KRAS, GPR171, ECT2, COPE, SLITRK3, PTCH2, IGSF10, TBC1D31, ZNF136, GIMAP4, SCN1B, SRMS, IGF2BP2, FGF12, ZC3HAV1, PIP, CTHRC1, NIPAL2

Column: 13062_2015_86_MOESM1_ESM.xlsx-Gene_A_-_BRCA1-Unnamed_4
Genes (193): NCEH1, GPR160, DPY19L4, TRIM46, ASAP1, H3-5, NPHS1, FARSA, CDH26, DENND3, CYP11B2, SQLE, IQCC, PABPC1, GIMAP1, NEU3, SLC30A8, PPM1L, VPS28, COLEC10, EMC2, DNAJC19, CLDN11, ECT2, RGS19, PTX3, RHPN2, VPS8, PTN, GIMAP8, COMMD5, AKR1C4, CHRD, SOX14, PIGX, MRPL47, TM4SF18, COL20A1, ZNF517, KRAS, MYC, AQP11, VIRMA, CA1, DMKN, GDPD4, ACOT11, SLC7A13, THPO, TMEM209, GMPS, SLC37A3, TSPYL5, PLD1, AURKA, ZNF775, NFIX, SERPINI1, SLC39A4, TRPV6, PPP1R3D, S100A14, ZNF136, LMLN, EPHB3, PRPF6, BRD9, ZNF20, BCL6, ARFGAP1, PTK2, P2RY1, FYTTD1, TRIB1, TP63, RUBCN, SCHIP1, AZIN1, ATR, RELT, ACTL6A, GFUS, RTP4, THRSP, KNG1, ZNF442, MRPL13, MYNN, ZNF44, RRM2B, LGI4, KCNQ3, EFNA3, RPL18A, PYCR3, TMEM74, NCOA5, STMN2, EPPK1, CA3, ADGRB1, ABCB8, BIRC7, TRA2B, WDR37, FXYD1, SLITRK3, FFAR2, DNAH5, FBXL7, CTAG2, MMP16, B3GNT5, ELL, CLIP3, CTSZ, ARHGEF2, TAF2, DDX49, NDRG1, OPLAH, WDR86, LIPH, PRODH2, BST2, RPL35A, CYP11B1, PIK3CB, LY6K, GIMAP5, E2F5, NMNAT3, P2RY13, HSPB6, DNAJB6, GALNT11, EIF2B5, DHX36, SCRT1, DNAJB11, CALR, LRP12, PDCD10, FAM187B, PYGO2, H4C7, ZNF625, KRABD3, ADIPOQ, DNAJB1, HTR3C, RFC4, SERPINH1, PTPRN2, NUP205, APOD, KCTD14, AVPR2, CFAP418, SMC4, FETUB, CLSTN2, STK3, STMN3, PLAAT1, ETV2, CEBPG, SLC27A1, IFT56, GPR171, MBNL1, DECR1, ZNF69, COL9A3, SPAG1, GDNF, SS18L1, KANK2, LRATD2, H1-3, TM4SF19, ZFP82, CDK5, SLC6A18, CMTR1, PLVAP, IGSF10, DAP3, KCTD15, CLK2, KHDC4, RIDA, DSCC1

Column: 13062_2015_86_MOESM1_ESM.xlsx-Gene_A_-_BRCA2-Amplified_upregulated_genes_B_identified_as_synthetic_lethal_with_gene_A_deletion_downregulation
Genes (70): ATP11A, RGS13, AADAT, ATP11B, PALS1, GCC2, STON1-GTF2A1L, KCNH4, HERC3, SERPINB13, KRT84, NCOA4, TAS2R38, VPS54, CSMD3, DRD1, SC5D, PBOV1, TMTC4, TNFSF15, PCDHGA2, GK5, ABHD17B, RCAN3, TMEM132D, SLC4A4, ELK4, EVX2, LIG3, DPYS, PLEKHH1, EPHA5, NXPE1, NR4A3, SLC7A13, SERPINB3, PPP1R12A, NEXN, GDPD1, PIKFYVE, HTR4, NLGN3, TMEM35A, PARG, FRMPD4, MUSK, MYOCD, NDST4, NFIL3, ZFHX3, HOXA13, SLC8A1, PLA2G4D, RYR2, POTEE, LRRTM3, PLD5, TIPARP, UGT1A8, CNTLN, ZNF614, DSG4, AMPD3, RXFP1, OR2D2, CDH9, ZFP36, CXCR2, TMEM263, SH3RF1

Column: 13062_2015_86_MOESM1_ESM.xlsx-Gene_A_-_PTEN-Amplified_upregulated_genes_B_identified_as_synthetic_lethal_with_gene_A_deletion_downregulation
Genes (176): TMEM132D, CCDC136, KRT27, TM9SF3, KCNJ15, ASB10, KCNH4, TMEM192, PTPRM, EHHADH, OR5C1, DMPK, ID1, UTS2, CEND1, NR1H4, ATP6V1G3, TGM7, SLC22A2, MON1B, RAMP1, GABRG3, GALR1, PHOX2B, SLC45A3, NFIL3, FGL1, PLPP6, ANKRD1, CEACAM4, TRPM4, MYH2, ZFHX3, EPHA5, CDX2, ADH5, FYRD1, SLC8A1, MYBPH, NAAA, RCAN3, KRT84, SYT6, DSG4, EFNB2, SLC2A5, SEMA4G, CAMK2G, KLK1, POTEE, FKBP1B, ADPRM, KANK2, BMPER, SLC26A5, OR2T5, THOP1, FRMPD4, ASCL3, OR2H1, ISM2, RNF113B, DUOXA2, SLC4A4, SERPINA4, HECW1, CFL2, PPP1R12A, LRTM1, NOL4, SGK1, MYH7B, ST18, CSF3, NEXN, TAOK3, PLN, ANTXR2, SERPINB11, SLITRK3, GCNT2, BEND2, NDST4, RPE65, XIRP1, IL17A, STAC, SPAG11B, PHF1, ACTA2, ZBTB48, EVX2, SOHLH2, HBEGF, DIP2A, RYR2, FOSL1, RIT2, NT5C1A, NPPA, FABP3, YIPF1, MUSK, RLN2, KDELR2, DPYS, MCF2, AUH, SMPDL3A, OPTC, TPM1, KRT72, NLRP12, TBX4, NLRP8, P2RX6, LMAN1L, MYL2, RSRP1, CHRNA2, SND1, SRD5A2, TMEM35A, SLC39A2, GNE, SLC22A3, DLK2, PLA2G4D, AKAP7, CPNE6, CCL2, NPAS4, ORM2, SFRP5, PER1, NRAP, MYOM2, DRD1, MTOR, SERPINB3, SMYD1, HTR3C, KLK15, PGC, CD38, MYOCD, ZC3H12A, VPS54, CACNA1S, TGM3, FAM163A, TSLP, LRRTM3, PDLIM5, KCNG4, CD81, TIPARP, THYN1, STAC3, LMOD1, NLGN3, CDH9, ACOT12, KCTD8, APOBEC2, NR4A3, ISL1, B3GALT2, CXCR2, FOXF1, DACH2, TGM6, STON1-GTF2A1L, ANAPC5, P2RX1, CAV3

Column: 13062_2015_86_MOESM1_ESM.xlsx-Gene_A_-_PTEN-Unnamed_4
Genes (184): POTEH, CCL2, AQP11, RSRP1, BEND2, BMP3, KRT72, GNE, KLHL1, HPD, MAF, SMYD1, MTOR, CPNE6, CFTR, EVX2, ADPRM, PLPP6, LCN6, RNF113B, CCDC136, RDH16, FBXO40, OR2C3, IL13, MYLK, STATH, MCFD2, PYGM, DBT, KCNJ15, TLN1, DMPK, CSRP1, MCF2, SPATS1, SERPINB11, GPR22, ENPP6, ZBTB48, GPRC6A, ACOT12, RRAS, CDH9, IMPA1, ETS2, NRAP, FRRS1L, SLC7A14, RLN2, KLK15, SCIN, RAMP1, SDR9C7, ISL1, KLK1, NPPA, TRDN, IZUMO1, MYBPH, AMACR, NEFM, NR1H4, MYL11, FLNA, P2RX2, P2RX6, PTPRM, PLA2G4D, DBH, ANTXR2, CD38, CHRNA2, PNMA1, SYT6, PRKAG3, SMPDL3A, ORM2, LSAMP, GALR1, GJB4, OR2T33, GUCY2D, TRPC4, THOP1, VPS54, OR5C1, TAOK3, SFRP5, TGM3, NLGN3, SMAD9, SP8, PADI3, IL25, EHHADH, KLHL40, RFX4, KANK2, CEND1, TMEM192, TM9SF3, SPAG11B, DPYS, BMPER, NPAS4, KRT4, CAV3, ANKRD1, DCC, XIRP1, PHF1, ATP8B4, DUSP26, ASB10, NLRP12, SLC8A1, GABRA1, ZNF511, ODAM, NAAA, MAD1L1, PROK1, UTS2, CXCR2, TPH1, TMPRSS11F, SLC22A3, CDC34, POTEE, SERPINA4, CCDC27, CALD1, RAB9B, SLC39A2, GDF7, KDELR2, EPHA5, TPM1, SEMA4G, AOX1, ID1, PPEF2, OR51T1, RPE65, ST18, UGT3A1, RNF112, AMT, CLCA4, OR2T5, CEACAM4, KCTD8, PGC, KRT84, OR2T10, CAMK2G, ARG2, SLC26A5, WNT2B, DLK2, FOXF1, DIP2A, DACH2, DUOXA2, ATP6V1G3, SLC18A2, ISM2, SRD5A2, PRIM2, ANAPC5, B3GALT2, SVIL, FYRD1, MYH8, LMOD1, HTR3C, MYOM2, OPTC, NT5C1A, PPP1R12B, THYN1, TSPO, SND1

Column: 13062_2015_86_MOESM1_ESM.xlsx-Gene_A_-_TP53-Amplified_upregulated_genes_B_identified_as_synthetic_lethal_with_gene_A_deletion_downregulation
Genes (44): ST3GAL1, ECT2, SCRT1, PLD1, TAF2, DNAJB1, TNK2, LRATD2, B3GNT5, FZD6, PIGX, UBR5, BOP1, NDRG1, SPAG1, EIF5A2, CYP11B2, DPYS, ATP6V1C1, AKAP8L, OC90, CSMD3, CPSF1, CLDN11, TM4SF19, TRIB1, NAALADL2, PLAAT1, TTC14, GNB4, ATP11B, RAB8A, CHRNA4, DENND3, ZHX2, SLC7A14, GOLIM4, SLA, PTX3, RIMS2, RPL8, SERPINI1, GPR160, TP63

Column: 13062_2015_86_MOESM1_ESM.xlsx-Gene_A_-_TP53-Unnamed_4; 13062_2015_86_MOESM1_ESM.xlsx-Gene_A_-_TP53-Unnamed_8; 13062_2015_86_MOESM1_ESM.xlsx-Gene_A_-_TP53-Unnamed_20
Genes (168): PLAAT1, TMEM207, B3GNT5, FNDC3B, RRM2B, MTSS1, KCNMB3, BRD4, TAF2, DCAF13, COX6C, RHPN1, BCHE, CRYGS, ZNF7, ERICH5, MTBP, AZIN1, ASAP1, PYCR3, OXR1, ZHX1, EIF5A2, UTS2B, ATP11B, MTDH, SPAG1, MELTF, PTP4A3, GML, TTC14, CLDN11, TMEM65, RAD21, MCCC1, LRATD2, ADIPOQ, TPM4, SQLE, GNB4, ZNF696, SEC62, RECQL4, FZD6, HAS2, DENND3, PIGX, GOLIM4, PHC3, LRRC15, ZFP41, PIK3CA, RPL8, CPSF1, ZHX2, ZFPM2, TBC1D31, ENPP2, RESF1, KIFC2, RAB8A, COLEC10, GP5, RTP1, AKAP8, FETUB, MUC4, NCALD, AKAP8L, CCDC50, NLGN1, DNAAF11, GPT, SI, SLC7A14, CCN4, DCSTAMP, ST6GAL1, FXR1, ZNF707, NDRG1, ANGPT1, COL14A1, YWHAZ, MAL2, TMEM44, AGO2, TNFSF10, BOP1, HTR3D, ZNF623, LY6K, PEX5L, TOP1MT, OC90, CSMD3, ST3GAL1, WASHC5, ANKRD46, CHRNA4, PLD1, AARD, GPR160, PTX3, TPRG1, SCRT1, EEF1D, NCEH1, LRRC31, ATP6V1C1, EPPK1, LRP12, UBR5, OPLAH, ZNF517, TP63, TRIB1, LRRC34, FOXQ1, DNAJB1, OSR2, CTHRC1, MASP1, GFOD1, DSCC1, SKIL, CYP11B1, VPS13B, SLA, HES1, RNF139, EIF3H, SLC25A32, EXT1, CYP11B2, TG, FAM135B, FBXO32, SERPINI1, MYC, FOXH1, RNF168, EFR3A, PTK2, KLF10, TM4SF19, ARC, PHF20L1, SLC30A8, TRAPPC9, P3H2, DPYS, GSDMC, TNK2, OPA1, USP13, RSPO2, RNF19A, GRHL2, SLC2A2, APOD, NAALADL2, RIMS2, TSNARE1, GRINA, TRPS1, TNIK, ECT2

Column: 13062_2015_86_MOESM1_ESM.xlsx-Gene_A_-_TP53-Unnamed_12
Genes (61): MYC, GOLIM4, YWHAZ, NDRG1, SLC2A2, PTK2, PTX3, AKAP8L, BRD4, UBR5, TOP1MT, TRPS1, EIF3H, SCRT1, LY6K, TBC1D31, DPYS, RIMS2, COLEC10, P3H2, NAALADL2, ATP11B, ZNF696, SERPINI1, CSMD3, CYP11B2, ERICH5, SKIL, AZIN1, SLA, TTC14, DSCC1, TNK2, RTP1, SQLE, TP63, LRP12, FETUB, TAF2, KIFC2, CPSF1, DENND3, CCN4, PIK3CA, DNAJB1, PIGX, OPA1, FOXH1, OPLAH, PLD1, PLAAT1, TPRG1, ZNF517, CLDN11, DCSTAMP, FZD6, RHPN1, B3GNT5, ADIPOQ, ECT2, TMEM65

Column: 13062_2015_86_MOESM1_ESM.xlsx-Gene_A_-_TP53-Unnamed_16
Genes (54): FETUB, PTK2, TBC1D31, FZD6, SQLE, TAF2, SPAG1, ECT2, TRIB1, GPR160, TSNARE1, DPYS, GNB4, PEX5L, LY6K, TP63, CCDC50, B3GNT5, EIF3H, COLEC10, MYC, CPSF1, LRRC34, MCCC1, ARC, CCN4, CTHRC1, EPPK1, CYP11B2, TM4SF19, PLD1, ST6GAL1, AGO2, RNF139, CSMD3, ASAP1, PIK3CA, AZIN1, LRATD2, RRM2B, NDRG1, GOLIM4, LRRC31, SCRT1, ZHX2, ADIPOQ, TTC14, RHPN1, DSCC1, MTSS1, ATP11B, PHF20L1, KIFC2, OPA1
